Paper: PMC11035520
Gene lists read by software from the paper's tables and supplementary files (Rummagene). Names were converted to human gene symbols, whatever the organism studied; row order is not kept.

Column: 40268_2023_Article_451.nxml-Table_3-Genes
Genes (5): ABCB1, CYP2C19, CYP2D6, HTR1A, HTR2A
